Paper: PMC4169336
Gene lists read by software from the paper's tables and supplementary files (Rummagene). Names were converted to human gene symbols, whatever the organism studied; row order is not kept.

Column: NIHMS619474-supplement-3.pdf-2-CX3CL1
Genes (7): ELMO1, FCN1, FCN2, MEGF10, P2RY2, PTX3, THBS1
